Paper: PMC10095439
Source: Rummagene, which extracts columns of genes from supplementary tables. Genes are given as human symbols even where the study used another organism, and not in the table's order.

Column: ijms-24-06781.nxml--Target
Caption: interactions between this miRNA and the gene targets in human studies are summarized in **Table 7**  Summary of the miRNA interactions with hsa-miR-126-3p, supported with at least 5 positive tools: green = validated methods, red = unvalidated methods. The methods have been distinguished as strong or less-strong toolsLess-Strong EvidenceWestern BlotVEGFASOX2TOM1CRKTWF1SLC7A5
Genes (6): CRK SLC7A5 SOX2 TOM1 TWF1 VEGFA
